Paper: PMC11891976 (part 2 of 2)
Source: Rummagene, which extracts columns of genes from supplementary tables. Genes are given as human symbols even where the study used another organism, and not in the table's order.

Column: APL-28-e70158-s001.xlsx-Table_S5-Table_S5_SMR_analysis_for_association_between_CRGs_expression_from_GTEx_and_PsA_in_discovery_stage; APL-28-e70158-s001.xlsx-Table_S5-Unnamed_1; APL-28-e70158-s001.xlsx-Table_S6-Table_S6_SMR_analysis_for_association_between_CRGs_expression_from_GTEx_and_PsA_in_replicated_stage; APL-28-e70158-s001.xlsx-Table_S6-Unnamed_1
Genes (296): PIAS1, GDF15, SMN2, FBN1, QDPR, ASAP1, DDX17, ATIC, MAT2A, SERPINF2, IL6R, XRCC5, ABCC4, PDK1, CACUL1, HTT, PRMT5, KAT2B, MTOR, PSEN2, ALKBH5, ABCC3, BAX, KCNMA1, ATP6V0B, GSN, WDR5, GUSB, ORMDL3, CREB3, ARNT, TOP3A, SRD5A1, PABPC4, CTPS1, DGKQ, KCNG2, MCL1, RAPGEF3, GABBR1, SLC41A1, SERINC1, FBXO31, RPS2, YWHAZ, CRY2, KDM8, QKI, MAP1LC3A, CST3, SULT1A1, MSH6, ATP10A, NME1, GFPT1, PDIA6, TELO2, RNF40, LIN52, CHI3L1, HIF1AN, RAD21, HDAC10, CSE1L, SF3A3, PSMC6, LDHC, YWHAB, SREBF1, PTGR2, SCN5A, RPSA, NCKAP1, ENPP2, ERI1, PCCB, NR6A1, LIMK1, HERC2, CDC16, SIRT1, CLEC1B, TRPV5, ADCY3, NUDT12, LMAN1, BLZF1, MAPK3, INTS4, MDM2, SLC22A1, PSMD13, MYBPC3, TRAF2, TGS1, PSMB1, GNA11, VRK2, TAGLN2, YWHAH, PPP2R1A, DLL1, NDN, ADIPOR2, ANKK1, SMC4, SLC2A5, PTGDR, CDC34, VAPA, GNAZ, ERN1, PI4KA, PRKD3, PCCA, HSD17B4, TOB1, MAPK8, GHRL, OPRL1, GUCY2C, LEPR, SEC16A, PRKCA, TRIM35, AKT1, UCP2, ADD1, KAT5, PROK2, NXN, GNS, EPAS1, FDFT1, MAPK9, GBA2, PER3, PCBD1, MAX, RPN1, HAT1, SUCNR1, VCP, VAMP2, DMXL2, MAP4, AANAT, CACNA1A, SNCA, PIAS2, SNRPN, NUP98, ATF1, PPP1CB, AOC1, CCS, PFKP, NUCLEOLIN, ITPR3, CD36, MGMT, NCOR1, CREM, NFIL3, TLR4, PSMD2, LDHA, SETD2, ATM, RNF157, PLEC, ATF4, TTF2, PRKCB, THBS1, ADORA2A, BACE1, DPYD, NCOA3, BATF3, TNRC6A, CYB5R3, NRG1, MIF, VDR, AHRR, SUMO1, LPL, LIPC, GGT7, TXN, COMT, CDC7, PSMA4, FGFR1, CD63, PPP2R1B, PPP2R2D, APP, UBE2K, USF1, AK5, HNMT, PSEN1, SCP2, NQO2, CES1, USP30, SULT1A2, TKT, DHFR, CCAR2, UBE2O, LRPPRC, ADORA1, CSNK1G2, SLC9A3, ABCC1, MTHFR, CAT, SMCR8, BOK, ECE1, BCKDK, TDRKH, CCT8, MAP2K5, GSTM3, ADAR, APMAP, C19orf12, USP38, MCCC1, PVALB, SPSB1, FASN, SCN9A, PML, GLDC, PELI2, HLA-DQB1, EFTUD2, AKAP13, GGT1, CDK5R1, SFMBT1, CYP21A2, RRBP1, CD47, INPP5D, ACSF3, COPA, MCM5, SDHA, TSPO, PRDX2, CASP8, KDM5A, MTAP, TEF, RGS6, PPP5C, PRDX6, CBS, S100A1, RPA2, RARA, PTGDS, AKR1B1, CD180, HEBP1, TUFM, IMMT, FDX1, TRIM24, GALNS, ESR2, ADK, MPRIP, CYP2D6, GAPVD1, NUP88, CNP, NR2F6, GLO1, FBXW7, KLHL5, TANC2, ADA, RHNO1, PPP2CB, DDOST, CYP19A1, ST3GAL1, CSNK1D, ACACB

Column: APL-28-e70158-s001.xlsx-Table_S7-Table_S7_SMR_analysis_for_association_between_CRGs_expression_from_eQTLGen_and_PsA_in_discovery_stage; APL-28-e70158-s001.xlsx-Table_S7-Unnamed_1
Genes (980): H3-3B, DDX17, CPT1A, EXOSC5, DMXL2, PDK1, TTF2, MRE11, RPS6KA1, FBXL14, IL6, KAT2B, EEIG1, MED1, CKAP4, OXTR, ABHD14B, BRMS1, UBA3, ENPP2, SCN8A, SKP1, AHR, TGIF1, NUDT12, RPS14, ANAPC7, RAPGEF3, MCCC2, RORC, ACTN1, SOS1, TF, MYBBP1A, BTG1, DCAF11, GSTP1, MPRIP, DDX21, DYNC1H1, CAMK2G, ITGAV, BECN1, UBE2O, PDE4D, BLZF1, LIPC, MCM7, CRTC3, PABPC4, PEBP1, CCNE1, RECK, DLL1, PSMD11, CRY1, CYB5R3, CACUL1, ATP5F1A, PRKG1, ENHO, EEF1A2, RPA2, ANP32A, ARF1, CREB3, CAMK2D, PEMT, PSMD1, PPP2R1B, ASAP3, RPN1, GNRH1, LIMK1, RDX, EIF3E, TDRKH, PTGDS, HMGCR, CBLB, GARS1, KRT10, CDKN3, PRDX6, YWHAZ, DAZAP2, CSNK1G2, DDA1, PI4KA, BMPR1A, KPNB1, NHERF4, ARNT2, ALDH6A1, CTNNB1, DLK1, HK2, POU2F1, ZBTB20, CHD4, GNAS, SETD2, FOS, CD63, DDHD2, IL4, MIF, HIF1AN, MCCC1, RAB27A, AOC1, CYP21A2, STXBP1, WDR5, PANK2, RYR2, SDC4, CUL1, INTS3, RBL1, MSH6, KRAS, IGF1R, CLOCK, CXXC1, KAT8, EIF3B, CDC25A, XPO1, LDLR, LY96, EIF2AK3, PPP5C, PDK4, ID3, NCOA6, NQO2, RBCK1, ETS1, NR6A1, ABCC3, SP1, PSMD3, ARL4A, MT3, MED30, CHEK1, BAG2, VCP, MAP2K5, GADD45A, RNF157, LEP, CD47, RBPMS, EGR3, PIAS1, PPP2R1A, RRBP1, ALDH9A1, MMS19, HELLS, ATIC, CBX3, TNRC6A, GDF15, HMOX2, FANCL, GAS1, PIK3R1, ICAM1, ADRB1, CDKN1A, THRAP3, BOK, KCNG2, IKBKB, SMARCD1, SULT1A2, MEN1, STK31, HSP90AA1, GSR, DCTPP1, CDC34, NOTCH1, BAZ1B, NCOR1, MAPK1, CSNK2A2, HNMT, SMC4, SDHA, PTPN13, SF3A3, BCL2L11, CXCL8, AK1, BHLHE41, FDX1, ABCC4, CAMK4, GLDC, NXN, UBE2N, RARS1, PPP1CB, RPS2, CNP, NOCT, INTS2, CAMK1, TSPO, CDC16, GNAI1, AGMO, ADD1, PLEC, TAGLN2, NME1, SLC25A17, ATRIP, ODC1, QKI, SLC24A3, LPL, DNM1L, YWHAB, SERPINF2, EPAS1, PPARG, KIF11, F7, BLMH, BMAL1, MYO15A, TCP1, RNPC3, ALAS1, CDKN2A, TRPV6, SUCLA2, BRF1, GNB3, XRN2, VRK2, MDM2, HSP90AB1, PKD1, PPP2R5D, CHI3L1, TRRAP, PRKCB, SNCA, HLA-DMA, TRIM28, SLC16A1, NUP88, RB1, EXOSC3, UCP2, MCM4, DUSP1, G0S2, LBR, RPS6KB1, PDE4A, USF1, LEMD3, TIPIN, HMOX1, BHLHE40, PCBD1, PCNA, DISP1, AQP3, VAMP2, PELI2, HDAC10, NR3C2, EXOSC2, PPP4C, TET2, ACLY, CSNK1E, PRMT5, CDON, SERINC1, GFPT1, CCND1, TOP3A, SENP1, INTS4, UBA52, NEFH, RAD9A, HADHA, PDE6B, AKAP8, HK1, ERO1A, DGKQ, DHX15, PPP1CC, ELF3, MMP9, EPHB2, PSMD13, ATF6, TFRC, EPB41, GAPDH, DHFR, HLF, GH1, SRPRB, ADIPOR1, TBXT, GUCY2C, CAVIN2, ATF1, SLC2A1, PHGDH, CRY2, CLDN5, CCL2, FBXO31, ALKBH5, SRD5A1, HAT1, CCS, PML, COPS6, CUL4A, HSPA1B, TPH1, SEC23IP, RARA, TRIM35, GLO1, MAP4, PPP2R2D, BACH1, FN1, PARP1, ASAP1, ETV6, HSP90B1, HELZ2, IL1B, SLC22A1, RHNO1, NRG1, VDR, EEF2, PRKCI, DRD4, HNRNPH3, EDN1, HSPG2, DCAF8, CES1, CREB1, COMT, HIKESHI, EIF4G2, MPST, P2RX7, SCYL1, TBC1D9, CSNK1A1L, MAP9, CYP17A1, ITGB1, FGFR1, HNRNPA0, SMC3, BGLAP, DBT, KLF9, GFAP, SCN5A, S100A1, OPRL1, GCN1, SLC25A27, PRKD1, KDM8, MAP2K3, CUL7, ATF5, ATM, QDPR, MYH9, GSK3B, HADHB, KDM1A, ST3GAL1, MT1F, PPP2CA, METTL3, IARS1, FXN, NDN, CSF1, SULT2B1, TRPV5, PSMD2, COPA, CDH1, TRAT1, MARS1, CTPS1, DUSP6, MAPK14, MPO, MEF2A, CDK12, PTGDR, CTBP2, AHNAK, IRF4, SMAD3, STBD1, FADS1, APMAP, UBR5, SCN9A, THBD, CLEC1B, UBE2I, NR1D2, NME2, HDAC3, DDIT3, STAT3, TIMP3, ARNT, SERPINE1, SMCHD1, H2BC11, ST3GAL4, RTN2, RAD17, KAT5, CBS, SRC, SUMO3, OBI1, IFNG, NODAL, DARS1, HSD17B4, AHRR, SIRT1, ESR2, CDK2, PNMT, VDAC1, SLC41A1, PCCA, TCF7L2, FBXO5, SPARC, ESR1, CHD9, PLAU, DPYD, CYP1B1, STIL, PDIA6, PER2, FOSL2, TMPO, SLC9A3, CCT5, HNRNPF, SMCR8, MEF2C, ERI1, RNF40, NR1D1, ACSF3, DYRK1A, CAND1, TNF, EFTUD2, ATP7B, HSPA5, RPSA, RPL36, BMP6, TNPO1, PLCH1, KDM5A, GCK, HUS1, ECE1, VIPR2, MSRB2, IGFBP7, THRA, TOPBP1, ITPR3, MED9, FDXR, CYP11A1, MGP, SUGP1, ADSL, ILF3, ENPP1, ARRB1, ACADS, NFE2, MGMT, PRKD3, GAPVD1, HES1, NR1H3, JAK2, PPOX, RING1, GNB4, COX11, TOB1, MCM5, TRPV1, PRKCA, PSEN2, FBXL17, VAPB, METTL14, ABHD5, USP38, ADORA2A, MAT2A, CEBPE, GLP1R, PSPC1, TIMELESS, RAD1, KHSRP, ADA, RPS19, RXRA, DYNC2H1, APC, RELB, BICC1, CAT, GHRL, FHIT, VAPA, SPSB1, RASD1, RANBP2, SIRT6, SEC16A, PRKAA1, RABGEF1, PRKCD, BRWD1, YWHAQ, TUBB, PRF1, PAICS, PVALB, FAM50B, BRCA2, CCT7, CARM1, SIK3, SF3B1, ADCY3, ARID1A, SMARCD3, PFAS, CCT2, HNRNPH1, HLA-DQB1, SIRPA, PSMC3, HERC2, CUL3, TELO2, ACBD3, NCKAP1, ACE, AK5, RAD21, MT2A, CRKL, SRRD, ATG14, DCP2, PTCH1, RPL3, GLUD1, NCAM1, WEE1, RAN, PIGF, FBN1, CA6, MYRIP, PRDX2, FBP1, RAI1, TP53, TXN, GLUL, GBA1, PTPDC1, CCT4, LDHC, CASP8, PSMC5, CSMD1, SPCS3, PSMC6, DROSHA, RNF2, CST3, CEBPB, HMGN2, MANBA, PAX6, ATP5MC3, SDC3, QTMAN, MCL1, CAD, XBP1, YTHDF2, SLC48A1, PPARGC1A, COP1, ITPK1, LIMK2, MTHFD1, CIPC, RPA1, MAPK3, UCHL5, HSPA4, HRAS, C1QBP, PSMB1, JUND, TAB2, NFIL3, IDI1, CCNB1, PPP2R2A, CYP51A1, BAG1, GNB2, CANX, POLR3F, DRG2, PTGR2, YIF1A, EIF4A2, SIN3A, GNAZ, AKAP13, PSEN1, CCNA2, HERPUD1, SULT1A1, ING3, LDHA, SFMBT1, FASN, NCOA2, HSPA8, CYP2E1, CREM, CREB3L3, CSNK1D, JMJD1C, PCCB, MYCBP2, USP46, CEBPG, ACACB, VTA1, TRAF2, DOCK4, GRIK1, ABCC1, NDUFA9, PTPA, KLHL5, PPP2R5E, PPAT, TUBA1B, PTEN, GGT1, CALB1, MMADHC, TPO, PPARA, ATF4, BCL2L1, NCOA1, ADIPOR2, IRS1, CACNA1A, ANKK1, SSH1, PRDX1, RRAS2, ELANE, JUNB, TEF, NAMPT, TUFM, PSMA4, LEPR, GNS, VRK3, UBE2K, IL2RA, NR2F6, ID2, CYP2D6, CYP2C8, FBXL15, CAPZB, CAVIN3, USP30, TNFRSF11A, DDOST, ACKR1, CELF2, SLC3A2, AKR1B1, FOSB, ADAR, DNAJC2, RUVBL2, VEGFA, TCN1, BTRC, ADRA2A, GCH1, LIN52, GFPT2, NRIP1, MAP1LC3A, NGFR, ATP5F1D, ATG7, BATF3, CDC7, THBS1, TKT, CD180, LMNA, SSPN, SIAH2, BAZ1A, GSTM3, MFSD2A, EHMT2, HSD17B8, BACE1, BAX, SUCNR1, EPRS1, IL6R, KPNA1, CPNE8, PSMD8, ADARB1, STX1A, MAPK9, ABCB1, ME1, PTGS2, DUSP4, SPRY2, MECR, APRT, TFEB, HTR3A, CDH13, EXOC1, PLIN1, ATP6V0B, DDX20, NECTIN1, ROCK1, TANC2, NCOA3, SLC27A1, PABPC1, TYMS, FOXO1, CIRBP, CHKA, PPM1L, IDH1, LRPPRC, NASP, GPI, HEBP2, GNAQ, CCT6A, CHD2, SMC2, MITF, AANAT, GGT7, XRCC5, ENO1, JUN, IL1RN, SKP2, GSN, DMAP1, PFKFB3, CEBPA, BCKDK, ADRB2, ENY2, IFT54, CRTC2, MTAP, SCP2, MCM3, HEBP1, BNIP3, DNAH8, SCN4A, ANKIB1, GATD3, C19orf12, RAB1A, NRXN1, UCP3, LDHB, HIF1A, EP300, PRNP, MAFK, WAPL, NOS3, MTOR, CPNE9, HECTD1, PIK3R5, EZR, VWF, PSME1, FDFT1, PDE12, RNF41, RPS6KA5, RPS6, COQ10B, CBL, KLF10, NFE2L2, MTMR6, SSB, ADORA1, DET1, TRIM24, MREG, NUP98, TGS1, GALNS, PSMD12, SLC12A2, KMO, RORA, ST3GAL3, PHLPP1, TLR4, H2AC6, NR1I2, CCT8, PIK3CG, RGS6, CCAR2, PER3, LDHD, RPL4, COPS8, ORMDL3, PIWIL2, MYC, EEF1A1, GABBR1, FBXW7, MTHFR, NR3C1, SUZ12, OGG1, DDAH1, ALDH2, ABCC2, KCNQ1, USP34, RNF19A, KRT2, SKIC8, CSNK2B, SIK1, MAX, PCBP1, HSF1, PIAS2, PFKP, RUVBL1, HFE, UBC, MED10, ACTB, UGP2, SREBF1, EGF, SLC2A5, RAD18, MAPK8, ADK, EZH2, NFKB1, SEC13, AZIN1, CDK5R1, LMAN1, ACTN4, IMMT, PIK3C2A, PLAT, NPAS2, EEA1, YWHAH, AKT1, GNA11, HID1, PPP2CB, ATF3, GUSB, CSNK1A1, ATP10A, RHOD, DHCR7, CD36, APP, GBA2, MTARC2, HTT, INPP5D, CSE1L, XRCC6, NAGLU, NCOA7, NFE2L1, PROK2, CDKN1B, MYBPC3, CEBPZ, BMP4, DICER1, ERN1, NFKBIA, FOXN3, NCOR2, WDR77, ZBTB17, NOS2, KCNMA1, POMC, PSME4, NUCLEOLIN

Column: APL-28-e70158-s001.xlsx-Table_S8-Table_S8_SMR_analysis_for_association_between_CRGs_expressions_from_eQTLGen_and_PsA_in_replicated_stage; APL-28-e70158-s001.xlsx-Table_S8-Unnamed_1
Genes (979): ACBD3, BMAL1, BCL2L11, UBR5, VIPR2, COQ10B, MAPK14, RRBP1, NME2, RECK, CDH1, CLDN5, RAD17, BHLHE41, GH1, TP53, NFKB1, TSPO, MCCC2, SKP2, TELO2, RHOD, SMC4, HSPA1B, FBXO31, CASP8, FBXO5, LRPPRC, QTMAN, HSP90B1, FBP1, ACTN1, PFKP, SF3A3, INTS3, MAP1LC3A, LIMK1, TBXT, MEN1, IDI1, PRNP, GNAQ, BRWD1, VDR, CYP2E1, MAPK3, PTEN, DARS1, STIL, ST3GAL4, CD63, SCN9A, ILF3, IFNG, TCN1, KDM1A, MPRIP, SP1, HSP90AB1, HADHB, NRIP1, ARID1A, ADARB1, PPP2R5E, CBL, ADAR, SDC4, KLF9, COPS8, KCNQ1, ATF4, NAMPT, DDHD2, IL1RN, GALNS, SCN4A, KRT10, RPL36, SIN3A, HMGCR, IL6R, ARRB1, MMS19, HLA-DMA, FDFT1, APC, CREB3, DYRK1A, VAPB, AK5, TRRAP, NAGLU, QDPR, PPP2R1B, ACSF3, GNAI1, PPARA, HMOX1, ABHD5, ITGB1, MED30, BMP4, THRA, CNP, KCNMA1, PI4KA, DDOST, HSPG2, PLCH1, WEE1, ARF1, PAX6, RELB, SRRD, FOS, NR2F6, SUGP1, MCM7, SIRT1, SULT1A1, TOP3A, SMARCD3, PTGR2, GNRH1, IL4, GAS1, YWHAB, PIK3CG, NDUFA9, ADSL, MAP2K5, RDX, DROSHA, MCL1, ID2, ATR, TXN, GLUD1, TLR4, PRKCB, SMAD3, GNAS, PLAT, CEBPG, NCOA1, RAD1, CCT8, NR1D1, P2RX7, PSME1, RUVBL1, GADD45A, DCAF11, BICC1, USP46, PPP2CA, HSD17B8, EXOSC5, SETD2, ACTB, LDHD, XRN2, MYC, DLK1, RAPGEF3, CBLB, RAD21, WDR77, SREBF1, AHR, DRG2, ANKK1, CCND1, PCBP1, UCP3, MED9, CTNNB1, MMP9, SLC24A3, SKIC8, LMNA, NASP, RPS6KB1, XBP1, FADS1, CSNK1A1L, PTPDC1, H3-3B, HDAC10, RBPMS, CLEC1B, EGR3, VWF, PTGS2, SULT2B1, CYP2D6, PSMC3, BATF3, CDON, CDKN3, GAPVD1, SDC3, BTRC, SENP1, TYMS, MED1, PML, RGS6, EPHB2, DYNC1H1, VEGFA, CA6, SUCLA2, TFEB, IGFBP7, ATP5F1D, PKD1, EPAS1, ADIPOR2, BAG2, GNA11, TIMP3, PRKG1, CANX, CAVIN2, MSH6, HECTD1, EPRS1, MAPK1, NFE2L1, PER3, ECE1, ELF3, CDK2, LEP, ALAS1, CAMK2G, CDH13, IRF4, YTHDF2, MDM2, ABCB1, PPP2R2A, CEBPA, CREB3L3, PFKFB3, TNF, EP300, INTS4, FOSL2, CDKN2A, NFE2, ACACB, ANP32A, HIF1AN, POLR3F, ME1, KLF10, TOPBP1, EXOSC2, FOSB, HLA-DQB1, SSPN, PIGF, SSB, KLHL5, RBCK1, RPL4, SMC2, CST3, GAPDH, MAFK, ATP5F1A, ADK, TAGLN2, CCT5, LPL, RING1, AHRR, PPAT, BTG1, UBE2I, CHD2, MYBBP1A, MITF, ABCC3, DCP2, SRD5A1, PCCA, SRC, HNMT, CYP1B1, TGS1, ATF3, VCP, DHFR, ATM, PTGDS, S100A1, IKBKB, BACH1, METTL14, HSPA5, TNFRSF11A, ERI1, NUCLEOLIN, IARS1, CBS, GSN, CAT, MGMT, ADRA2A, TKT, HTR3A, SUZ12, ESR2, BAX, FDX1, CSNK1A1, GGT7, ALDH2, NCOA2, C1QBP, GFPT1, CDK5R1, NOCT, KRAS, HADHA, ATP5MC3, RTN2, MTMR6, SNCA, PFAS, IDH1, MTAP, PPP1CB, RB1, BRMS1, DISP1, CHKA, VAMP2, ACADS, ENPP2, PHGDH, MAX, CIPC, PPOX, HIF1A, PPP4C, ARNT, RNF40, PSMD3, ACLY, COPA, MCM4, PRKAA1, CD180, CYB5R3, MCM5, STXBP1, GBA2, USP34, NRARP, ATF5, TCF7L2, CKAP4, ABCC2, MAPK8, AKAP13, RABGEF1, PIAS1, USP38, SLC25A27, PIK3R5, MT1F, ETS1, GNAZ, CCNB1, ID3, ORMDL3, SLC2A5, GSK3B, SUCNR1, HFE, CAMK1, SIAH2, CAD, TRIM28, RASD1, CCT7, PCCB, G0S2, ST3GAL1, HSD17B4, GHRL, RAB27A, RRAS2, JUN, CRY1, CLOCK, RAN, RXRA, ZBTB17, PLIN1, SSH1, PDE6B, CIRBP, JUND, MANBA, STX1A, IL2RA, COP1, MREG, SIK1, CRY2, NECTIN1, IMMT, RORA, IL1B, BHLHE40, IGF1R, DDX21, DYNC2H1, DNAJC2, AQP3, GCN1, SF3B1, GARS1, ARL4A, PPM1L, SMCHD1, SCN5A, NCOA7, HELZ2, MCM3, NUDT12, DAZAP2, RAD18, IRS1, PSMC5, KAT2B, AGMO, SLC48A1, DNAH8, SLC22A1, GGT1, PRKCI, TFRC, HSPA4, ITPR3, CEBPB, PRDX6, USP30, ALDH9A1, HK1, FBXL14, OXTR, MEF2A, F7, OGG1, SPSB1, LDLR, GCK, PDE12, CALB1, PEBP1, TAB2, MSRB2, KRT2, COPS6, FBXW7, ATG7, NFKBIA, PSMC6, NRG1, CUL7, NME1, LIN52, DET1, AANAT, LBR, MAPK9, EZR, FANCL, RANBP2, RORC, IL6, MAP9, YWHAZ, MRE11, HERPUD1, EHMT2, PSMB1, ROCK1, BAG1, CYP11A1, CCL2, GCH1, PABPC1, ATG14, MECR, NEFH, VTA1, FXN, ENY2, PSPC1, UBC, NODAL, EGF, ST3GAL3, NFIL3, CHEK1, VAPA, PROK2, DCTPP1, MTOR, PRKCD, PCBD1, CCT2, ENPP1, CACUL1, CSNK1E, FHIT, DLL1, MARS1, NOS2, PANK2, BAZ1A, H2AC6, ATP6V0B, CSNK2A2, WDR5, MAP4, UBE2N, CDC16, BMPR1A, PTCH1, HELLS, ETV6, TET2, PSMD11, BRF1, SMC3, THBS1, PHLPP1, PIAS2, CSNK1D, SERPINF2, KAT5, MMADHC, DBT, CARM1, TNPO1, TIPIN, NR3C1, MTHFD1, CHI3L1, SEC13, TTF2, LDHB, NCAM1, GBA1, DMAP1, MYCBP2, MIF, NUP88, FASN, EFTUD2, ATF1, HUS1, DUSP6, EXOSC3, ACE, RPS2, ATIC, PSMD2, CSMD1, PDE4D, ADRB1, SCN8A, CELF2, CRTC3, CTBP2, PPP2R5D, HK2, GFAP, MFSD2A, THRAP3, TPO, AKT1, RPS6KA5, EEF2, HSP90AA1, RPN1, SIRPA, SPCS3, SERPINE1, PEMT, NR6A1, LIPC, RPL3, DDX20, PPP2R2D, ADA, MPO, GUSB, SIRT6, NR1H3, SLC16A1, PDE4A, GNS, CCNE1, SLC27A1, NQO2, TOB1, PSMD12, EEA1, CYP21A2, RARS1, HAT1, EEF1A2, GRIK1, BACE1, TMPO, RPA2, DUSP4, COX11, XPO1, WAPL, SMCR8, NPAS2, MED10, DDX17, CD47, NCOA6, MGP, SLC9A3, DHCR7, PAICS, HDAC3, TRPV6, GSR, PABPC4, NXN, NCOR2, HMOX2, RPSA, SIK3, HIKESHI, PNMT, LIMK2, GFPT2, TDRKH, KPNA1, UBA52, ARNT2, PLAU, DGKQ, HID1, FBXL17, ATP7B, BOK, KIF11, ENO1, HRAS, GLO1, NCKAP1, HNRNPH3, HNRNPA0, CRKL, XRCC6, UCP2, PIK3C2A, HSF1, CSNK1G2, PRDX1, TBC1D9, SEC16A, DCAF8, ING3, ODC1, RAI1, VRK3, GLDC, HLF, ABCC4, CAMK4, CEBPZ, UBA3, H2BC11, BMP6, CXXC1, EIF4A2, XRCC5, YWHAQ, SDHA, KCNG2, TUFM, PRDX2, ATF6, DRD4, PIWIL2, HNRNPH1, HMGN2, MAT2A, SULT1A2, CES1, LMAN1, SOS1, CYP51A1, BAZ1B, DDA1, RAD9A, RNPC3, SCYL1, PLEC, TRAT1, PPP2CB, ADRB2, PPP1CC, EIF3B, RYR2, YIF1A, YWHAH, ZBTB20, EEF1A1, PPP5C, AKR1B1, CCNA2, DOCK4, BNIP3, CUL3, GPI, NOS3, RPS6, RNF157, MT3, CTPS1, CDKN1A, PELI2, CCT6A, RPS14, CACNA1A, CHD4, PDK1, HEBP1, TANC2, EXOC1, EDN1, BLMH, MTARC2, HSPA8, ERN1, KMO, PTPN13, HEBP2, RAB1A, MAP2K3, EIF2AK3, SPRY2, SKP1, TGIF1, PRKCA, FDXR, BLZF1, CYP2C8, APRT, TRIM24, OBI1, ADIPOR1, SFMBT1, TUBA1B, DNM1L, DUSP1, MYBPC3, LDHA, PSMD8, SLC25A17, SLC2A1, MYO15A, AK1, CYP17A1, PPARGC1A, ANKIB1, RPA1, APMAP, NHERF4, TF, DICER1, NR1D2, ACKR1, AHNAK, BRCA2, SCP2, SERINC1, RHNO1, TCP1, SUMO3, PSEN1, RPS19, TNRC6A, SMARCD1, ABHD14B, KDM8, RUVBL2, TRIM35, UBE2O, BECN1, RNF2, UCHL5, MYH9, PPP2R1A, KDM5A, ACTN4, GDF15, MCCC1, GNB3, BCKDK, COMT, CCAR2, RPS6KA1, SRPRB, PSME4, INTS2, KAT8, CRTC2, NUP98, NFE2L2, VDAC1, ERO1A, FOXN3, CUL1, PTGDR, CAVIN3, HES1, ANAPC7, TIMELESS, EIF3E, HTT, MEF2C, PARP1, DMXL2, ADORA2A, CAMK2D, CAPZB, GNB2, TRPV5, CPNE9, SPARC, POU2F1, CDK12, ALDH6A1, NCOA3, CREB1, PTPA, GNB4, CREM, FOXO1, LY96, PSMD1, EEIG1, PSEN2, CEBPE, LDHC, TEF, PRMT5, KPNB1, CCT4, SLC41A1, STBD1, SLC3A2, MYRIP, CSF1, GLP1R, DPYD, CDC25A, CPNE8, TRPV1, FN1, FBXL15, USF1, BGLAP, CSE1L, ITGAV, ABCC1, EZH2, SEC23IP, RBL1, ADD1, UGP2, BCL2L1, EPB41, CCS, FAM50B, CPT1A, FGFR1, CDC7, MPST, QKI, NRXN1, CSNK2B, CBX3, CD36, CHD9, RARA, AKAP8, NR1I2, INPP5D, JMJD1C, RNF41, PSMD13, CDC34, MT2A, JUNB, OPRL1, TRAF2, NCOR1, C19orf12, LEPR, DDIT3, AOC1, ATRIP, PRF1, PRKD1, ENHO, CAND1, SLC12A2, AZIN1, DHX15, TUBB, STK31, UBE2K, ITPK1, IFT54, STAT3, ADCY3, RNF19A, ASAP1, GABBR1, PCNA, HNRNPF, NOTCH1, CDKN1B, JAK2, ATP10A, THBD, TPH1, PER2, METTL3, PDK4, EIF4G2, ADORA1, PPARG, ASAP3, PDIA6, GSTM3, DDAH1, NDN, POMC, ESR1, PIK3R1, ALKBH5, VRK2, ELANE, KHSRP, PSMA4, NR3C2, FBN1, PVALB, GLUL, MTHFR, CXCL8, NGFR, APP, PRKD3, HERC2, LEMD3, GUCY2C, ICAM1

Column: APL-28-e70158-s001.xlsx-Table_S9-Table_S9_SMR_analysis_for_association_between_CRGs_encoded_protein_form_Decode_and_PsA_in_discovery_stage
Genes (176): QDPR, TAGLN2, PIK3CG, NTM, VWF, MIF, PRKCA, DARS1, HSPA1A, SHBG, LRRC4C, EGFR, IL6R, VTA1, COMT, GLO1, ELANE, GAPDH, PKLR, HK2, ADH4, SVEP1, CST3, YWHAB, PEBP1, CAT, DLK1, APOH, MTHFD1, CAMK2D, NOTCH1, CCS, DCTPP1, GSR, PLAU, SULT2A1, RPN1, MAPK3, GAS1, APOA1, SELE, TFRC, GUSB, GFRA1, TNFRSF11B, IL2RA, CA6, FABP4, F7, FASN, HPGDS, OLFML3, APOA4, ICAM1, GC, LEPR, AGT, MAP1LC3A, NAGLU, LDHB, THBS1, SNCA, MMP2, P4HB, TCN1, RAB1A, NCAM1, PDK1, VEGFA, ARRB1, FBP1, GUCA2B, MGP, SHH, DDOST, MPO, VTN, APMAP, FUT5, EGF, GPT, MANBA, DLL1, FN1, ALDH2, CDON, HMOX1, HSP90B1, SULT1A3, APOE, HEBP1, PSME1, COL9A1, ADH7, DCLK1, RBP1, TF, FBP2, REN, PSMB1, DSCAM, MAPK9, HSF1, PCBD1, PRDX1, SIRPA, GIP, IGFBP1, NUDT12, ADK, RPS6KA1, TAC1, ACE, GLUL, PTGDS, B4GALT2, GSTP1, CD36, STAT3, FHIT, IGF1R, ENO2, ENPP2, NQO2, AGRP, ATF6, EPHB2, MAPK8, ADIPOQ, GDF15, PRDX6, IDH1, GNS, AK1, NME2, MAP2K3, SERPINF2, DEFB1, OPCML, NFKB1, RBP4, CLEC1B, PSME2, APP, CBL, PDE4A, EPO, CALB2, IGFBP7, HSPA1B, IL1RN, GSTM3, MAX, HSPG2, FGFR1, APOB, ALDH6A1, JUND, ST3GAL1, PLAT, SERPINE1, PRKCB, AOC1, MPST, SUMO3, CHI3L1, GSN, CNP, SORCS1, OXT, TIMP3, PROK2, CSNK2B, APRT, GCKR, EPB41

Column: APL-28-e70158-s001.xlsx-Table_S10-Table_S10_SMR_analysis_for_association_between_CRGs_encoded_protein_form_Decode_and_PsA_in_replicated_stage
Genes (174): SVEP1, OXT, TAC1, GLUL, PIK3CG, NTM, MPO, MAPK3, VTA1, SELE, EPO, PTGDS, TFRC, STAT3, IDH1, GSTM3, AGRP, VTN, MAP1LC3A, CBL, HSPA1A, SERPINF2, ARRB1, F7, ACE, GUSB, IGF1R, PSMB1, ADH7, B4GALT2, APOE, PSME1, GLO1, FABP4, NME2, NFKB1, MIF, GDF15, APOB, CALB2, VEGFA, QDPR, NCAM1, RBP1, TNFRSF11B, GPT, FN1, SNCA, CA6, PKLR, DLL1, DDOST, HSP90B1, HSF1, GUCA2B, ATF6, PRDX6, YWHAB, PDK1, PRKCB, APOH, CDON, COL9A1, FBP1, PLAT, GSN, IGFBP7, EPB41, APOA4, PEBP1, MTHFD1, ADH4, FGFR1, MANBA, SUMO3, P4HB, GAPDH, CCS, IL2RA, SORCS1, JUND, LDHB, FASN, ELANE, NAGLU, MAPK8, CAT, RAB1A, ALDH2, SIRPA, CNP, FBP2, HPGDS, IL1RN, GIP, ADK, IGFBP1, CLEC1B, COMT, ALDH6A1, PRKCA, APMAP, ADIPOQ, NUDT12, REN, ICAM1, HK2, PROK2, MAPK9, LRRC4C, APOA1, MPST, THBS1, AOC1, GCKR, SERPINE1, TCN1, ENO2, RPN1, DARS1, PCBD1, SULT1A3, VWF, HMOX1, APP, RPS6KA1, TAGLN2, NOTCH1, FUT5, CST3, TIMP3, IL6R, GC, HEBP1, OPCML, PDE4A, MGP, DEFB1, SULT2A1, GAS1, LEPR, EPHB2, DCLK1, OLFML3, DSCAM, APRT, NQO2, SHBG, EGFR, DCTPP1, CAMK2D, FHIT, RBP4, CD36, ST3GAL1, CHI3L1, PRDX1, HSPG2, ENPP2, EGF, SHH, GFRA1, DLK1, AGT, GNS, MMP2, PSME2, MAP2K3, PLAU, HSPA1B, TF, GSR, GSTP1, MAX

Column: APL-28-e70158-s001.xlsx-Table_S11-Table_S11_SMR_analysis_for_association_between_CRGs_encoded_protein_form_UKB-PPP_and_PsA_in_discovery_stage; APL-28-e70158-s001.xlsx-Table_S12-Table_S12_SMR_analysis_for_association_between_CRGs_encoded_protein_form_UKB-PPP_and_PsA_in_replicated_stage
Genes (208): GLO1, CALCA, SPARC, CXCL8, FHIT, MGMT, NOTCH1, KITLG, CGA, ACE, SUGP1, NFE2, ZBTB17, APOA1, TCN1, CDON, SHH, APRT, TEF, CALB1, AGRP, SERPINA6, TIMP3, SELE, ANGPTL2, SIRPA, TGFB2, ENPP2, PARP1, AHCY, ERN1, CCL4, DDHD2, DCTPP1, BMP6, ERC2, PLAU, NOS2, GRIK2, AOC1, SHBG, IGFBP1, CLEC1B, MAPK9, IGFBP7, PLAT, CKAP4, NECTIN1, PTS, IL1RN, GSN, FDX1, PTGDS, QDPR, PSME2, LEPR, PKD1, PRDX6, TNFSF11, NFKB1, STXBP1, PRKG1, TNF, TGFB1, RBP2, ALPP, F7, RBP1, VEGFA, SCP2, HPGDS, SDC4, VWF, PVALB, ITGAV, HMOX1, ADH4, EGF, CAT, CSF1, CHI3L1, FBP1, CD36, APOE, CDKN1A, SERPINE1, GSR, FGF21, ERI1, CRH, FN1, IL2RA, TRAF2, COMT, CST3, IGF1R, CCL2, PEBP1, GFAP, FOXO1, CASP8, C19orf12, ACHE, TF, REN, SULT2A1, MIF, TP53, POMC, HMOX2, MAX, DSCAM, TTF2, SERPINF2, PRDX2, GUSB, EDN1, PKLR, DLL1, HEBP1, LPL, NAMPT, CDH1, CNP, CA14, MPO, SULT1A1, RECK, ADD1, TXN, APOA4, BGLAP, AGT, P4HB, ADIPOQ, ENO1, PER3, LY96, NOS1, CCS, TDRKH, FABP4, GC, IFNG, HNMT, PCBD1, EGFR, FKBP5, IMMT, NOS3, HSPA1A, APP, OXT, EIF2AK3, MMP9, GSTP1, PSME1, THPO, SMAD3, CA6, EPO, DARS1, TLR4, TNFRSF11B, GRP, ECE1, GFRA1, NCAM1, ADA, CALB2, ENO2, NPY, PRDX1, CEBPB, TAB2, GDF15, CBS, CES1, THBD, DLK1, SPRY2, GNAS, DDC, GHRL, FXN, BLMH, COL9A1, ABHD14B, ST3GAL1, SLC16A1, GATD3, INPP5D, ICAM1, RALY, BACH1, FUT5, MECR, EZR, AHNAK, AFP, TNFRSF11A, APOH, IL6R, TFRC, HSPG2, GGT1, MMP3, DDAH1
